Source: Rummagene, which extracts columns of genes from supplementary tables. Genes are given as human symbols even where the study used another organism, and not in the table's order.

Genes (6): PFKFB3, MUC4, MMP9, SLC6A4, PROM2, CLDN1
Column: ol-21-02-12384.nxml--Gene_symbol
Caption: 9 (MMP9) (Fig. 2A). The functional annotation of these six genes is presented in **Table III**  Full names and functions of the six key differentially expressed genes identified in the present studyPFKFB3SLC6A4CLDN1MUC4PROM2MMP9

Paper: PMC7798107
